Paper: PMC11727607
Gene lists read by software from the paper's tables and supplementary files (Rummagene). Names were converted to human gene symbols, whatever the organism studied; row order is not kept.

Column: 13024_2024_794_MOESM1_ESM.docx-1-Gene_name
Genes (19): SRL, NAA30, AP1S2, ZBTB49, ADCK2, ZNF787, MCF2L, NR4A3, ZNF865, KRT1, SLC5A11, HK3, RASSF10, FAT2, GMCL1, PKD2, AFAP1L1, FRYL, ASCL1
